Paper: PMC12128086
Gene lists read by software from the paper's tables and supplementary files (Rummagene). Names were converted to human gene symbols, whatever the organism studied; row order is not kept.

Column: v1.xml-Table_1-Formulation
Genes (7): F9, F2, F8, ATP5PF, F5, F7, F3
